Paper: PMC12734959
Gene lists read by software from the paper's tables and supplementary files (Rummagene). Names were converted to human gene symbols, whatever the organism studied; row order is not kept.

Column: life-15-01831.nxml-Table_1-Gene_Gene_Family
Genes (5): IGF2, SMAD4, IGF1, MSTN, GHR
